Paper: PMC5961159
Source: Rummagene, which extracts columns of genes from supplementary tables. Genes are given as human symbols even where the study used another organism, and not in the table's order.

Column: ddy121.nxml--Nearest_gene
Caption: in 75 821 (52.8% male) research participants from 23andMe, Inc. (all P < 0.004; **Table 2**)  Genome-wide-significant loci from the discovery meta-analysis in all individuals for left hand 2D:4D ratio; the most significant SNP from each locus is presentedGLIS1EFNA1LDAHbOLA1HOXD12/HOXD11LIN28BGLI3FLI1SMOC1SALL1TOX3SALL3
Genes (10): OLA1, GLIS1, LIN28B, EFNA1, TOX3, SMOC1, GLI3, SALL1, SALL3, FLI1

Column: ddy121_supplementary_tables.xlsx-STable3-Unnamed_3
Caption: sample are provided in Table 2, with the results from each study presented in **Supplementary Material, Table S3**  Click here for additional data file
Genes (11): FLI1, TOX3, SMOC1, EFNA1, GLIS2, SALL3, OLA1, GLIS1, LIN28B, SALL1, GLI3

Column: ddy121_supplementary_tables.xlsx-STable4-Unnamed_3; ddy121_supplementary_tables.xlsx-STable4-Unnamed_4
Caption: sample are provided in Table 2, with the results from each study presented in **Supplementary Material, Table S3**  Click here for additional data file
Genes (17): GLI3, SLC50A1, HOXD11, SALL3, DPM3, SALL1, EFNA1, HOXD12, TOX3, GLIS1, OLA1, LIN28B, LDAH, FLI1, KRTCAP2, SMOC1, EFNA3
